Paper: PMC5768180
Source: Rummagene, which extracts columns of genes from supplementary tables. Genes are given as human symbols even where the study used another organism, and not in the table's order.

Column: fimmu-08-01938.nxml--Upregulated_genes_in_mock-treated_cells
Caption: in Figure 5E for IRF-E or ISRE consensus binding sites in their 5′- and/or **3**  List of ASC-associated genes from RNA-Seq that contain potential ISRE and/or IRF-E sites in their regulatory regions.aPRDM1XBP1IRF4IRF5PAX5AICDACD38BTKLYNBLKIKZF1IKZF2STAT3STAT4MYCMKI67IL6IL12ANFKB1RELARELBCASP5
Genes (17): CORO2B, MKI67, SQSTM1, ADAMTS7, SLC3A2, PPP1R15A, UPP1, CPNE5, LMNA, FCRL4, LTB, JAML, CD109, TRIB2, CHI3L1, NIBAN3, CD72

Column: fimmu-08-01938.nxml--Upregulated_genes_in_anti-IgM
Genes (18): ADAMTS7, ID3, LMNA, BATF3, NR4A1, CHI3L1, MYBL2, CR2, FLNA, ARL4C, LPXN, CAPN2, LILRA4, LTA, HAPLN3, NR4A2, SLC2A5, GCA

Column: fimmu-08-01938.nxml--Gene
Genes (22): LYN, MYC, IKZF2, RELB, STAT4, RELA, PAX5, MKI67, PRDM1, NFKB1, BLK, STAT3, CASP5, IRF5, IL6, IRF4, AICDA, XBP1, BTK, IKZF1, IL12A, CD38
